Paper: PMC10844440
Source: Rummagene, which extracts columns of genes from supplementary tables. Genes are given as human symbols even where the study used another organism, and not in the table's order.

Column: 432_2023_5588_MOESM2_ESM.docx-0-Gene
Genes (7): CDO1, SOX17, RASSF1, SHOX2, ZFP42, TAC1, HOXA9
